Paper: PMC9072888
Gene lists read by software from the paper's tables and supplementary files (Rummagene). Names were converted to human gene symbols, whatever the organism studied; row order is not kept.

Column: main.nxml--Gene_name
Caption: and 358 genes were downregulated. Table 1 depicts the top twenty upregulated genes, while **Table 2**  The list of the 20 most downregulated genes in the studyPAX8BIRC5B4GALNT4RSAD2WASF1GPR15IFI27KIF23GVQW1GTSE1PTRFFAM124BZNF367HMGB3HOXA1CTSLGATMRSPH9PMAIP1C12orf39
Genes (19): SPX, HOXA1, PAX8, HMGB3, IFI27, CAVIN1, ZNF367, GATM, WASF1, PMAIP1, BIRC5, RSAD2, B4GALNT4, GPR15, GTSE1, CTSL, FAM124B, RSPH9, KIF23
